Source: Rummagene, which extracts columns of genes from supplementary tables. Genes are given as human symbols even where the study used another organism, and not in the table's order.

Genes (1003): AAK1, AATF, ABCD1, ABCE1, ABL2, ACACA, ACACB, ACAT2, ACO1, ACSL5, ACTA1, ACTR3B, ACVR2A, ADCY5, ADCY8, ADCYAP1, ADH5, ADRA1A, ADTRP, AFDN, AGGF1, AGK, AGO2, AGTR1, AHR, AHSG, AICDA, AK9, AKAP13, AKAP6, AKR1C1, AKT1, ALAS2, ALDH2, ALDH3B1, ALDH5A1, ALDOC, ALOX12, AMBRA1, AMH, AMHR2, AMIGO1, AMT, ANO6, ANXA1, ANXA5, AP1G1, AP3B1, APBA1, APC, APEX1, APLF, APOA4, APOC2, APOD, APP, AQP2, ARF6, ARNT, ARRB1, ARSB, ASAP3, ASIC1, ASPN, ATF2, ATF7IP, ATG2A, ATP2B2, ATP2C1, ATP5F1C, ATP6V0D2, AURKC, AVPR1A, AXIN2, AXL, B2M, B3GALT2, B4GALT5, BAD, BCAR1, BCL2, BCOR, BDKRB1, BDKRB2, BLK, BLOC1S6, BMP7, BOK, BPGM, BRCA1, BRCA2, BRCC3, BRD4, C2CD2L, C3, C4BPA, C5AR1, CACNA1C, CACNA1G, CACNA2D1, CACNB1, CACYBP, CALM1, CALR, CAMK1D, CAMK2A, CAPG, CAPN3, CAPZA2, CARD11, CARD16, CASP7, CASP8, CATSPER1, CATSPER3, CAV1, CAV3, CBL, CBLN2, CBX3, CCL5, CCL7, CCNB2, CCR3, CCR7, CD109, CD34, CD38, CD59, CDC25B, CDK5RAP2, CDON, CEACAM1, CEACAM6, CENPK, CENPW, CERS2, CES4A, CETN3, CFI, CHCHD10, CHD4, CHKB, CHMP5, CHRDL1, CHRM3, CHRM4, CHRNA5, CHRNA7, CHRNA9, CHRNB4, CHRNG, CHST15, CHST9, CIDEA, CITED1, CKS2, CLEC4C, CLEC4E, CLIC4, CLSTN1, CNDP2, CNIH3, CNOT7, CNR1, CNR2, COBL, COL11A1, COL1A1, COL6A1, COPS5, COPS8, COX18, CPEB3, CRABP2, CREB3L2, CREB3L3, CREM, CRH, CRHR1, CRKL, CSE1L, CSF1R, CSHL1, CSK, CSNK1A1, CSPG4, CST11, CSTL1, CTDNEP1, CTNNA1, CTNNA3, CTNND1, CTSB, CUL4B, CUL7, CX3CR1, CYB5D2, CYB5R3, CYBA, CYBRD1, CYFIP1, CYLD, CYP1A1, CYP1B1, CYP2U1, CYP4A11, CYP4F2, CYP4V2, DAB2IP, DACH1, DACT1, DAPK1, DCAKD, DCC, DCST1, DCSTAMP, DCTN1, DCTN5, DCUN1D2, DDR2, DDX39B, DDX6, DEFA1, DEFA3, DEFB104A, DGKD, DGUOK, DHRS4, DHX36, DKK1, DLG1, DLG5, DOCK10, DPY19L2, DPYSL3, DRD1, DRD2, DRD3, DRD5, DSCAM, DSP, DUSP10, DUSP12, DUSP3, DUSP6, DYRK2, DYRK3, E2F4, E2F7, EDAR, EDN2, EDN3, EDNRB, EFNB1, EFNB2, EFNB3, EGFR, EGLN1, EGR1, EHD1, EIF2D, EIF4A3, EIF4G1, ELANE, ELAVL1, EN2, ENO1, ENSA, EPAS1, EPB41L3, EPHA5, EPHB1, EPHB3, EPO, ERBB4, EREG, ESM1, ESRRG, ETFB, EXOC4, F2R, F2RL1, F2RL2, FADD, FAIM2, FAM20C, FAP, FBXL14, FBXO22, FBXO31, FCGR1A, FCGR2B, FEN1, FER, FFAR3, FGD2, FGF10, FGF19, FGF20, FGF3, FGF9, FGFR1, FGG, FGR, FIGN, FKBP14, FKBP15, FKBP1A, FKBP1B, FLNA, FLT1, FOXC1, FOXI1, FRZB, FUT8, FUZ, FXYD1, FZD1, FZD10, FZD4, GATA2, GATA5, GBA1, GBF1, GBP1, GCG, GCLC, GHRL, GHSR, GINS4, GJA5, GLI1, GLI3, GLRA1, GLUL, GMFB, GNA12, GNAS, GNAT2, GNL3, GOLGA4, GPAT4, GPD1L, GPI, GPR18, GPX4, GRB14, GREM1, GRK2, GSC, GSK3B, GTF2B, GTSE1, GZMB, H2BC12L, H3-4, H3C4, H4C2, H4C8, H6PD, HAAO, HACD3, HAS2, HAUS4, HCK, HDAC2, HELB, HEPACAM, HERPUD1, HES7, HEXIM2, HHEX, HK2, HLA-DPA1, HMGB4, HMGCL, HMGCS1, HMGN1, HNF1B, HNRNPU, HOXA1, HOXB9, HOXD3, HOXD9, HPN, HRC, HS6ST2, HTR2A, HTRA4, HYDIN, ICAM1, ID2, IDH2, IDNK, IER3IP1, IFIT2, IFNA16, IFNA2, IFNA8, IFNG, IFNLR1, IFT172, IGF1, IGFBP1, IHH, IKBKB, IL12A, IL15, IL17RC, IL1RN, IL21, IL23A, IL4, IL4R, IL6ST, ILK, IMP3, INHBB, INKA1, INO80, INPP5J, INPP5K, IRF5, IRS2, ISG15, ITGA2, ITGA3, ITGAM, ITK, ITPKB, IVNS1ABP, JUN, KANK2, KAT2B, KCNE1, KCNE5, KCNJ14, KCNMB1, KCNQ1, KCNS3, KCNU1, KDM1A, KHDC4, KIF24, KIF25, KIF4B, KIF5C, KIFC1, KIT, KLC3, KLF10, KLHDC3, KLRK1, KMT2D, KMT5C, KPNA1, KPNA2, KRAS, KRTAP10-3, KRTAP22-1, L1CAM, LAMA2, LAMTOR2, LARP6, LCAT, LEF1, LGALS9, LGMN, LGR4, LHX1, LIF, LIMK1, LMAN2L, LMNA, LPL, LRP4, LRP6, LRR1, LSM14B, LYN, MACF1, MAGEL2, MAIP1, MAP1A, MAP1LC3C, MAP2K1, MAP3K5, MAP6D1, MAPK1, MAPK3, MAPKBP1, MAPRE2, MARK4, MAS1, MASTL, MATN1, MB, MBTPS1, MCHR1, MDM2, MED1, MEF2A, MEF2C, MEF2D, MEGF8, MEIS2, MEN1, MET, MGST1, MID1IP1, MIER1, MITF, MLH1, MMACHC, MME, MMGT1, MRPL24, MRPL38, MSH2, MSH6, MSX2, MT-CYB, MT1X, MT3, MTOR, MTPN, MUC20, MVD, MVK, MYH7, MYL2, MYO15A, MYO9A, MYOC, MYSM1, NAA10, NCK2, NCOA1, NDFIP1, NDUFS3, NEUROD2, NF1, NFATC1, NFATC4, NFE2L2, NFIA, NFKBID, NFKBIL1, NFYB, NGDN, NGF, NHERF1, NIPA1, NISCH, NKX2-5, NLE1, NLGN3, NLRP7, NMNAT3, NOG, NONO, NOS1AP, NOX4, NPC1, NPHP3, NPPA, NR4A1, NREP, NRG1, NRG4, NRROS, NSD2, NTAN1, NUMA1, NUP188, NUP214, NUP62, NUP98, OCSTAMP, OGN, OMA1, OPRK1, OPRM1, OR10H5, OR10P1, OR2Y1, OR4D5, OR4S2, OR56A4, OR9Q1, OR9Q2, OSGEP, OSR1, OTUD6B, OXCT1, P2RX1, P2RY11, PAF1, PAFAH1B1, PAK1, PAK2, PAK3, PAPPA, PARP1, PARP14, PASK, PATZ1, PAWR, PAX2, PAX6, PAX8, PCDHA7, PCGF2, PCK2, PCSK6, PDCD10, PDCD1LG2, PDCD5, PDE12, PDGFRA, PDGFRB, PDK1, PDX1, PDZD8, PENK, PER2, PES1, PFKFB1, PFKM, PFN1, PGC, PGLYRP4, PHB1, PHC2, PHF23, PHKB, PI4KA, PIEZO2, PIGA, PIH1D1, PIK3C2A, PIK3CD, PIK3CG, PIK3R1, PILRB, PIP, PKD2, PKIG, PLA2G15, PLA2G3, PLCB3, PLCL1, PLCL2, PLEKHA1, PLK2, PLSCR1, PLXNB2, PMAIP1, PML, PNP, POFUT4, POLDIP3, POLH, POLR1H, POLR3A, POR, POU4F2, PPARD, PPM1F, PPP1R2C, PPP2R1A, PRDM12, PRDX2, PRKAA1, PRKAG2, PRKCD, PRKCZ, PROS1, PROX1, PSEN1, PSMA6, PSMB4, PSMB8, PSMB9, PSMC3, PSMD10, PSMD12, PSMD3, PSME1, PTCD3, PTEN, PTGER3, PTGER4, PTGES3, PTGS2, PTK6, PTN, PTPN14, PTPN22, PTPN6, PTPRS, PUS3, PXDNL, PYCARD, PYHIN1, RAB12, RAB15, RAB1A, RAB35, RAB7B, RAB8B, RAC1, RAC2, RAD51C, RALGAPA1, RAPGEF1, RAPSN, RARA, RASSF1, RASSF2, RBFOX2, RBM27, RBM38, RBM42, RC3H1, RDH11, REG3A, REN, RET, REXO2, RFX6, RGCC, RGMB, RGS2, RGS9, RHBDF2, RHOA, RHOJ, RHOT2, RICTOR, RILP, RIMS2, RIOK3, RIPK2, RIT2, RNASE7, RNF111, RNF133, RNF144B, RNF180, RNF2, RNF217, RNF4, ROCK1, ROCK2, RORB, RPL15, RPL34, RPL36A, RPS27L, RPS28, RPS4Y1, RPS6KB1, RPS7, RPTOR, RRP1B, RUFY3, RWDD1, RXRB, S100A12, S100A13, S100A8, S1PR1, SACK1G, SASH3, SCN1A, SCRIB, SDCBP, SEC22B, SEMA3D, SEMA3E, SEMA3F, SEMA3G, SEMA5A, SEMA5B, SEMG1, SENP1, SENP3, SERPINA12, SERPINF2, SETX, SFPQ, SFRP1, SFRP2, SGCD, SGMS2, SH3GL1, SHH, SHMT2, SHOC1, SHOX2, SIN3A, SIRT1, SIRT5, SIX1, SLC12A3, SLC17A7, SLC1A2, SLC22A12, SLC25A22, SLC25A24, SLC25A29, SLC2A11, SLC33A2, SLC35B3, SLC36A2, SLC38A2, SLC38A3, SLC6A11, SLC6A20, SLC6A4, SLC8A3, SLC9A1, SLC9A8, SLITRK1, SMAD4, SMARCA4, SMARCA5, SMARCD1, SMCR8, SMR3A, SMU1, SNAP25, SNAPIN, SOCS1, SOCS5, SOS1, SOX1, SOX9, SPATA18, SPCS2, SPIDR, SPIRE2, SPOCK2, SRC, SREBF2, SRF, SRI, ST14, STAC2, STAR, STARD13, STAT1, STAT3, STAT6, STK11, STK39, STOX1, STX12, STX7, SULT1A1, SULT1A4, SULT2B1, SUN2, SVIP, SWI5, SYK, SYN1, SYNJ1, SYNJ2BP, SYNPO2L, SYP, SYT5, SYT6, SYT9, TAC4, TADA2A, TAF7L, TAF9, TAL1, TAOK1, TBX1, TBX2, TBX5, TBX6, TCAP, TEAD2, TENT2, TESC, TESK1, TEX15, TFDP1, TFE3, TFRC, TGFA, TGFB2, THBS4, TIPE2, TKFC, TLR2, TLX2, TMC6, TMEM102, TMEM108, TMEM115, TNF, TNFRSF11A, TNFRSF12A, TNFRSF21, TNFSF11, TNFSF4, TNP2, TNRC6A, TOMM7, TOR1AIP2, TP53BP1, TP73, TRAF2, TRAK1, TRARG1, TREX1, TRIM26, TRIM27, TRIM32, TRIM9, TRIP11, TRPC3, TRPC4AP, TRPC5, TRPM3, TRPV2, TRPV4, TRPV6, TSC1, TSGA10IP, TSN, TSPO, TSPY3, TTC7A, TTI1, TTN, TWIST1, TXNDC12, TXNDC2, UBE2B, UBE2D2, UBE2D3, UBE2K, UBE2NL, UBR2, UCN, UFD1, UGT1A5, UNC13C, UNC13D, UNC5D, UQCRQ, USP43, USP46, USP5, USP51, UTP18, UTP25, VAMP8, VANGL2, VAPA, VASP, VDAC1, VDAC2, VEGFA, VMA12, VPS26B, VPS28, VPS35, VPS4A, VPS51, WDPCP, WDR48, WFIKKN1, WNT11, WNT2B, WNT5A, WNT6, WRN, WWP1, XPO5, XRCC5, YY1, ZBTB1, ZBTB46, ZC3H12A, ZC3H14, ZC3H3, ZFAT, ZFHX2, ZFP36L1, ZFP57, ZGPAT, ZNF462, ZNF501, ZNF703, ZW10
Column: bt-30-1-98-supple2.xlsx-GO_BP-Unnamed_118

Genes (984): A2ML1, AAAS, AANAT, AARS2, ABAT, ABHD6, ABL1, ACACA, ACACB, ACOT11, ACTN4, ACTR5, ACVRL1, ADCY7, ADCY8, ADCYAP1, ADGRF5, ADH5, ADIPOR1, AFAP1L2, AFG2A, AGO4, AGT, AHSG, AIDA, AK9, AKAP13, AKR1B1, AKR1C2, AKT1, AKT2, ALDH1A3, ALDH9A1, ALKAL2, ALKBH7, ALOXE3, ALPL, AMER1, ANK2, ANKRD17, ANKRD2, ANKRD54, ANXA2, ANXA3, AP3B1, AP5M1, APBA2, APEX1, APOA1, APOBEC1, APOC3, APRT, APTX, AQP3, ARHGEF15, ARIH1, ARL6IP1, ARRB2, ASAH1, ASCL1, ASGR1, ASMT, ASPN, ASS1, ASTN2, ATF2, ATG4B, ATN1, ATP2B1, ATP6AP1, ATP6V1C2, ATP6V1E1, ATP6V1G3, ATPSCKMT, ATR, AURKB, AVPR1B, AXIN1, B3GALT1, BAD, BARD1, BCAR1, BCL11A, BCL2A1, BCOR, BDKRB2, BECN1, BECN2, BICD1, BIRC2, BLM, BMAL1, BMP10, BMP2, BMP4, BMP7, BMPR1A, BOK, BPNT2, BRAF, BRCA1, BRCA2, BTBD7, C1QBP, C4BPB, C6, CACNA1D, CACNA2D1, CACNB2, CACNG8, CACTIN, CADM4, CALM1, CALM3, CAMSAP3, CAPZA1, CAPZB, CASP8, CASP9, CASQ1, CAT, CATSPER2, CAV1, CAV3, CBFB, CCAR2, CCDC125, CCK, CCL2, CCL3, CCM2L, CCNF, CCR7, CD177, CD19, CD276, CD28, CD300A, CDC25C, CDC42, CDC42EP5, CDH23, CEACAM1, CELF3, CENPS, CEP250, CEP43, CFAP206, CHEK1, CHGA, CHMP2A, CHMP4A, CHRM5, CHRNA4, CHRNB2, CIRBP, CLASP2, CLDN1, CLDN3, CLEC4E, CLPB, CLU, CMPK1, CMPK2, CNGB1, CNTF, CNTROB, COL1A1, COPG1, COPS8, COQ8B, CPA4, CPNE1, CRABP2, CRAT, CRB2, CRB3, CREB3L4, CREM, CRH, CRIPTO, CRK, CRYAB, CSF2, CSGALNACT1, CSK, CSNK1D, CSNK2A1, CSNK2B, CTIF, CTNNA2, CTNNB1, CTNNBIP1, CTSD, CUBN, CXCL10, CXCL11, CYB5R3, CYBA, CYBB, CYFIP1, CYLD, CYP4A11, CYP7B1, CYRIB, DAB2, DAB2IP, DACT1, DAPK3, DCAF1, DCSTAMP, DCUN1D3, DDB1, DDX39B, DDX3X, DEFA4, DEFB127, DEPDC5, DHODH, DIO3, DLD, DLX5, DNAJC27, DPM3, DPPA3, DRC1, DSC2, DSCAM, DSEL, DSPP, DUSP10, DUSP19, DUSP4, DUSP7, DVL1, DYNLT2B, DYSF, EDN1, EDN3, EED, EFL1, EFNA1, EFNA5, EFNB2, EFNB3, EGF, EGFR, EGR1, EHD3, EIF2AK3, EIF2S1, EIF4E, EIF4EBP1, ELAVL1, ELAVL4, ELK1, ELN, EME2, EMP2, ENG, ENPP3, ENPP4, EP300, EPAS1, EPB41L5, EPHB4, EPHX2, EPM2AIP1, ERBB2, ERBB3, ERCC1, ERCC8, EREG, ESM1, ESR1, ESRP2, ETFDH, ETS1, EXOC8, EZH2, EZR, F2, F2RL1, F3, FAF1, FAH, FAM3A, FANCI, FASLG, FASTK, FBXL16, FBXO10, FBXO32, FES, FETUB, FFAR2, FFAR4, FGA, FGF1, FGF10, FGF8, FGFR2, FHOD3, FIGNL2, FIS1, FKBP1B, FKBPL, FLNA, FLT1, FLT3LG, FNTB, FOLR1, FOXP3, FRAT2, FTMT, FYN, FZD7, FZR1, G6PD, GAS6, GATA1, GATA2, GATA3, GBP1, GCG, GCK, GCLC, GCLM, GCM1, GCN1, GCNT2, GET3, GGPS1, GHSR, GIP, GIT1, GJB5, GLI2, GLIS2, GLRA2, GLS, GLT6D1, GNA12, GNAS, GNB1, GNPTAB, GNRH1, GOSR2, GPER1, GPLD1, GPR20, GPR37L1, GPX1, GREM2, GRHL2, GRIN3A, GRK7, GSK3A, GSTM2, GTF2F1, H2BC12, H3C3, H4C2, H4C5, H4C9, HACD3, HAUS1, HAVCR2, HBA1, HCK, HCRT, HDAC2, HDAC4, HEMGN, HES5, HES7, HIC1, HLA-DPB1, HMGB1, HMOX1, HNF1B, HNMT, HNRNPD, HOXA1, HOXA5, HOXC4, HOXD10, HPCA, HPRT1, HRG, HRH1, HS6ST3, HSD17B12, HSD17B8, HSF1, HSFY1, HSPA1A, HSPA2, HSPA8, HTR2A, HTR2B, HTT, HYAL2, HYAL3, HYAL4, HYLS1, ICOS, ID3, IFIT1, IFNA10, IFNA17, IFNA4, IFNG, IGF1, IGF1R, IGF2, IGSF5, IL13, IL16, IL1B, IL2, IL20, IL23R, IL27, IL5, IL6, IL7, INTU, IRAK4, IRF3, IRF7, IRS2, ISYNA1, ITFG2, ITGA1, ITGA5, ITGA6, ITGAM, ITGB1, ITGB1BP1, ITGB2, ITSN2, JADE1, JAG1, JAK3, JUN, JUP, KASH5, KAT7, KCNA2, KCNE2, KCNE4, KCNG2, KCNH2, KCNJ11, KCNK1, KCNQ2, KCTD6, KDELR1, KDM1A, KDM3A, KDM4D, KDR, KIF22, KIF25, KIF5B, KITLG, KLF10, KLF15, KLF4, KLHL24, KPNB1, KRIT1, KRT5, KRT73, KRT79, KRTAP12-3, LAMA2, LAMB1, LCAT, LCK, LDLR, LEF1, LEPROT, LGMN, LHX3, LHX8, LIMK1, LMO4, LMO7, LRP1, LRP6, LRRC4, LRRC8E, LSM3, LSM5, LTF, LTN1, MACF1, MAFB, MAGEA3, MAGOHB, MAOB, MAP1B, MAP3K20, MAP3K5, MAPK14, MAPK15, MAPK3, MAPK7, MAPK8, MAT1A, MATN2, MCF2, MCHR1, MCL1, MCOLN2, MDK, MDM4, MECP2, MEF2C, MEIOC, MESP2, METTL23, MGP, MICALL2, MID1, MIEF2, MINK1, MLKL, MMP1, MMP11, MMP9, MRPL20, MRPL3, MRPL36, MSTN, MT-ND1, MT2A, MTIF3, MTOR, MTREX, MUC1, MVD, MVK, MYL2, MYL3, MYO1C, MYOC, MYOCD, MYOZ1, NCAPD3, NCAPG, NCK1, NCKAP1L, NDFIP2, NDUFA13, NDUFV1, NECTIN4, NEDD4L, NEK9, NEURL1B, NEUROG1, NF1, NF2, NFATC2, NFE2L1, NFIB, NFYC, NGFR, NIBAN2, NLGN1, NLGN4X, NLRP3, NLRP6, NMD3, NOD2, NOG, NOP10, NOS2, NOS3, NPAP1, NPPB, NPTN, NR1H2, NR2E1, NR2F1, NR6A1, NRCAM, NRK, NSMCE2, NTF3, NTRK2, NUBP1, NUF2, NUP155, NUP188, NUP35, NUS1, NXT2, ODAM, OGT, OLIG3, OPHN1, OR10AD1, OR1S2, OR4C6, OR56A1, OR6Q1, OR9Q2, OSTN, OVGP1, OXCT1, OXT, P2RX2, P2RX7, P4HTM, PABPN1, PAFAH1B1, PAK2, PAQR8, PARP1, PAWR, PAX1, PCDH1, PCDHA6, PCGF1, PCNA, PCSK5, PCSK9, PDE4B, PDE5A, PDGFA, PDGFRB, PDK2, PDLIM7, PDXK, PDZD11, PECAM1, PELP1, PEX7, PFKFB2, PFN2, PGLYRP2, PHB1, PHC1, PHEX, PHKG1, PI4KB, PIGC, PIK3R2, PIK3R6, PIM2, PINK1, PINX1, PITPNB, PKD1L2, PKNOX1, PLA2G1B, PLA2G2D, PLCG1, PLCG2, PLCH1, PLPPR5, PNKD, PNKP, PNPLA8, POMC, PPARA, PPARD, PPIA, PPM1D, PPP1R10, PPP1R1B, PPP2R1B, PPP3CA, PPT1, PRDM13, PREX2, PRICKLE1, PRKAA2, PRKACG, PRKAR1A, PRKCD, PROC, PROK2, PRPS2, PRXL2A, PSMA7, PSMB10, PSMB5, PSMB9, PSMC4, PSMD11, PSMD13, PSMD4, PSME2, PTAFR, PTEN, PTGDR, PTGIS, PTGR2, PTGS2, PTH, PTH1R, PTK2, PTK2B, PTPN2, PTPN6, PTPRC, PTPRD, PURA, PUS7, PYDC1, PYHIN1, RAB3GAP1, RAB3GAP2, RAB6A, RAC1, RAC2, RACGAP1, RAD21, RAD54L, RALA, RALB, RALY, RAN, RARB, RASA3, RBFOX1, RBMXL1, RBPJ, RC3H1, RDX, RELN, REST, RFFL, RFWD3, RFX3, RGMA, RHOA, RHOBTB2, RIMBP3B, RIMS1, RIMS4, RIOK2, RMI2, RND1, RNF139, RNF144A, RNF157, RNF187, RNF26, RNF5, RNPS1, ROBO1, ROR1, RORC, RPL13A, RPL17, RPL35A, RPLP0, RPS29, RPS3, RPS5, RRP1B, RSF1, RUNX1, RUNX2, RXRG, RYR1, S100A9, S100B, SALL3, SAR1B, SART3, SCARA3, SCN1B, SCP2, SDR16C5, SDSL, SELENOS, SELP, SEMA3E, SEMA4C, SERP1, SERPINA12, SETD7, SFRP1, SFRP2, SH3GL2, SH3RF2, SHANK2, SHLD2, SHOC2, SIAH3, SIGLEC11, SIRPA, SIRT3, SIRT4, SLBP, SLC1A1, SLC25A12, SLC25A18, SLC25A48, SLC26A8, SLC27A6, SLC34A1, SLC35G1, SLC38A10, SLC38A3, SLC40A1, SLC45A2, SLC5A12, SLC66A1, SLC6A12, SLC7A11, SLC8A1, SLC9A1, SLC9A2, SLC9D1, SMAD2, SMARCB1, SMARCD2, SMOC2, SMPD3, SMURF2, SNAP25, SNAPIN, SNCA, SNPH, SNX12, SNX16, SNX27, SOCS2, SOCS4, SOCS5, SOX4, SOX6, SOX9, SPANXB1, SPHK1, SPINK1, SPIRE2, SPRED1, SPTBN4, SPTSSA, SRF, STAC, STAR, STAT5A, STC1, STK36, STX1A, SUFU, SULF1, SULT1C2, SUMO1, SUZ12, SVIL, SYN2, SYNJ2, SYT1, SYT11, SYT17, SYT2, SYVN1, TAF1, TAF7L, TAGAP, TAOK3, TARS2, TAX1BP1, TBC1D28, TBX20, TBX3, TCAF2, TCF21, TCP1, TDRKH, TDRP, TEC, TEX14, TEX19, TFAP2A, TFB1M, TFCP2L1, TFDP2, TGFB1, TGFB3, THAP1, THOC1, THOC3, THOC6, THRA, TIPE3, TKFC, TLR1, TLR3, TLX2, TMC8, TMPRSS6, TNFAIP3, TNFRSF18, TNFRSF1A, TNP1, TNPO1, TNS2, TPH1, TRAF2, TRAF3, TRAF6, TRAK1, TRAT1, TREM2, TRIB2, TRIM40, TRIM8, TRIP12, TRMU, TRPC6, TRPM2, TRPM4, TRPT1, TSC2, TSNAX, TSPY4, TSPYL6, TUBB, TWF1, TWIST1, TXNIP, UBE2D3, UBE2L3, UBE2L5, UBE2V2, UBL5, UFM1, UGT1A9, UIMC1, UNC13D, USP28, USP39, USP51, VAMP7, VAMP8, VANGL1, VCP, VDAC3, VEGFA, VEGFC, VILL, VMP1, VPS37B, VPS45, VSIG4, VTCN1, VWC2, WASHC2C, WDR43, WDR81, WDTC1, WFDC1, WIPI1, WNT2, WNT2B, WNT5A, WNT5B, WNT7A, WNT7B, WNT9B, WWP2, XCL1, YME1L1, ZAN, ZBTB49, ZC3H12A, ZC3HC1, ZFP36, ZFP36L1, ZMYND11, ZMYND8, ZNF207, ZNF597
Column: bt-30-1-98-supple2.xlsx-GO_BP-Unnamed_119

Genes (981): AACS, AAMP, ABCD1, ABCG5, ABHD3, ABTB1, ACACB, ACAD9, ACAT2, ACBD5, ACE2, ACLY, ACP6, ACSS2, ACVR2B, ADAMTS8, ADAT1, ADCY4, ADCY7, ADGRB3, ADGRL1, ADGRL4, ADH1B, ADIG, ADRA1A, ADRA2A, ADRB2, AGGF1, AGO1, AGT, AGTR1, AGTR2, AHR, AIF1, AKAP17A, AKAP5, AKR1B15, AKR1C3, AKT1, AKT2, ALDH1B1, ALDH3B2, ALDH6A1, ALKAL1, ALX3, AMDHD2, AMOTL2, ANAPC16, ANK3, ANKRD1, ANKRD17, ANKRD27, ANKZF1, ANO1, ANO6, ANO9, AP3M2, APC, APOA1, APOBEC3H, APOE, AQP1, AQP7, ARG1, ARHGEF9, ARID5B, ARRB2, ART4, ARX, ASCL1, ASGR2, ASH2L, ASNS, ASS1, ATG5, ATP1A2, ATP5MC3, ATP7A, ATP8A2, ATRX, AURKA, AVPR2, AXL, BACE1, BAD, BANK1, BARHL2, BCAS3, BCL10, BCL2, BCL3, BCL6, BECN1, BIN1, BIRC3, BMF, BMP10, BMP4, BSG, BTG2, C1QL4, C1QTNF12, C3AR1, C5, C7, CACNA1D, CACNA2D1, CACNB3, CACNG7, CALM1, CALM2, CAMK2A, CAMK2B, CAPN3, CAPRIN2, CAPZA2, CARD18, CARD8, CASP10, CASP2, CASP3, CASQ2, CASR, CATSPERG, CAV3, CAVIN3, CBL, CCAR2, CCBE1, CCDC3, CCKBR, CCL19, CCL2, CCL4, CCL5, CCN1, CCN2, CD27, CD300A, CD55, CD79A, CD9, CDC37, CDC42EP4, CDK1, CENPP, CER1, CFAP126, CFAP53, CFD, CFLAR, CHADL, CHCHD4, CHCHD6, CHGA, CHMP2A, CHMP4C, CHMP7, CHN1, CHRNA5, CHRNB2, CHST5, CKS2, CLASP1, CLIC2, CNOT12, CNR1, CNTF, CNTN1, COBL, COL1A2, COL23A1, COMMD3, COPS5, CPA2, CPEB2, CPS1, CPSF7, CREB1, CREM, CRHBP, CRKL, CSF2, CSF3, CSN2, CSNK1E, CSNK1G2, CSPG4, CSRP3, CST9L, CTLA4, CTNNB1, CTNND2, CTSC, CTSG, CTTN, CXCL10, CXCL9, CYBA, CYC1, CYFIP2, CYGB, CYP19A1, CYP1A1, CYP27B1, DAGLA, DBF4, DCT, DDB1, DDIT3, DDX5, DEFA5, DEFB1, DEFB129, DENND6A, DHX58, DHX9, DIABLO, DIAPH1, DIS3L, DISP1, DKK1, DKK4, DLAT, DLG1, DLL4, DLX6, DMAP1, DMBT1, DNAAF4, DNAH11, DNAJB9, DPYD, DRG1, DSCC1, DSG2, DTNA, DUSP1, DUSP10, DUSP5, DUSP9, DVL1, DYNC1LI1, E2F1, E2F4, EDNRA, EFNA5, EFNB3, EGLN3, EGR2, EHD1, EHD2, EIF1AX, EIF2AK3, EIF3K, EIF4E, EIF4EBP2, EIF4G1, ELMOD2, ELOVL5, EMILIN1, ENDOG, ENSA, EPB41, EPHA5, EPHB2, EPHB6, EPO, ERBB2, ERBB4, ERCC2, ERCC8, ERLIN2, ESR1, ESR2, ETV2, EVI5, EXOC4, EXOSC3, F2R, F2RL1, F2RL2, F5, FAM168A, FBXL2, FBXO43, FBXO9, FBXW7, FDX1, FER, FERMT3, FEZF2, FGA, FGB, FGF2, FGF9, FGFR1, FHL1, FIS1, FKBP15, FLCN, FLG, FLRT3, FN1, FOLR1, FOLR2, FOXH1, FOXJ1, FOXO3, FOXP3, FURIN, FUT1, FUZ, FZD1, FZD10, FZD8, FZR1, GAA, GAK, GAL3ST1, GALP, GART, GATA2, GATA3, GBP1, GCK, GDPD1, GFI1, GFPT1, GGA3, GGN, GHRL, GIGYF2, GIP, GJA5, GJB1, GKAP1, GLI1, GLI3, GLP1R, GMPR2, GNA11, GNGT1, GOLGA8N, GOT2, GPAA1, GPC3, GPC4, GPD1L, GPI, GPM6B, GPR26, GPR32, GPRIN1, GRIK5, GRIN1, GRM5, GRXCR2, GSDME, GSG1L, GSK3B, GZMA, H1-7, H1-8, H3C6, H4C13, H4C5, HAMP, HAND1, HBA2, HCLS1, HDAC1, HDAC8, HERPUD1, HEYL, HFE, HGF, HIP1R, HIPK2, HLA-DQA1, HMGB1, HMGB2, HMOX1, HMOX2, HOXA2, HOXA7, HOXC5, HP, HPGDS, HPN, HRH1, HRH2, HSF4, HSPA1A, HSPA1B, HSPB1, HTR1B, HTR2C, HTRA3, HTT, IARS2, ICAM1, ID1, ID4, IER3, IFI6, IFIT3, IFNA13, IFNA21, IFNA5, IFNG, IFNL1, IFRD1, IGF2, IGL, IHH, IL11, IL13, IL1B, IL1RN, IL2, IL20RA, IL4, IL6, IL7R, IMPDH1, ING4, INO80, INPP5F, INSR, INSRR, IQGAP3, IQUB, IREB2, IRS2, ISG20, ISL1, ISM1, ITGA8, ITGAV, ITGB1, ITGB2, IWS1, IZUMO1, JAK2, JAKMIP1, JARID2, JUN, KANK3, KAT6B, KCND2, KCNJ2, KCNK3, KCNQ3, KCTD11, KCTD13, KCTD6, KDM4A, KDM4C, KICS2, KIF22, KIF4A, KIF5B, KISS1, KIT, KLHL24, KLK6, KPNA1, KPNA2, KPNB1, KRT14, KRTAP12-4, LAMB2, LAMTOR2, LEF1, LEO1, LEP, LGR5, LIMD1, LIPM, LMOD3, LNPEP, LOC102724971, LPAR3, LPAR4, LRP5, LRRK2, LRRTM2, LRTM1, LUZP1, MAD1L1, MAGI3, MAP1LC3A, MAP2K1, MAP2K4, MAP2K7, MAP3K11, MAP3K9, MAP6, MAPK14, MAPK8, MAPKAP1, MAPKAPK3, MAPRE1, MARCO, MATN3, MBP, MC1R, MCMDC2, MEAF6, MEGF8, MESP1, MET, MGST2, MIF, MIMS2, MITF, MKKS, MKS1, MLH1, MMP14, MMP2, MMP3, MMRN1, MRPL21, MRPL34, MRPS18A, MRPS2, MSH2, MSRB3, MST1, MSTN, MT-ND2, MT3, MT4, MTM1, MTMR12, MTMR2, MTOR, MVK, MYC, MYL3, MYO1C, MYO5A, MYOM1, NCBP2, NCK2, NCOA4, NDST2, NDUFS3, NDUFS4, NEB, NECAB2, NELFE, NELL1, NF2, NFATC3, NFE2L1, NFIC, NFKB1, NFKBIA, NFKBID, NGFR, NIN, NIPSNAP2, NKD1, NKX2-2, NKX2-5, NLGN1, NLGN2, NLGN3, NLRP3, NNT, NOP53, NOS1AP, NOTCH1, NOX4, NPC1L1, NPFF, NPHP1, NPPC, NR1D1, NR4A2, NRG4, NSMCE1, NTF4, NTMT1, NTN1, NTRK1, NTRK3, NUPR1, OBSCN, OGDH, OLIG1, OPN1MW2, OR10A7, OR1S1, OR1S2, OR4D2, OR5D14, OR9I1, OSBP, OSBP2, OSR1, OSR2, P2RX3, P2RY12, PABIR1, PABPN1, PAK1, PAK2, PAM16, PANK2, PARK7, PARN, PARP1, PATL1, PATL2, PAX2, PAX6, PBLD, PCDHA5, PCDHGC3, PCID2, PDAP1, PDC, PDE1A, PDE4D, PDE8A, PDGFA, PDGFB, PDILT, PDK3, PDK4, PDPK1, PDPN, PFKFB3, PGLYRP3, PHB2, PHKG2, PHLDB1, PIGF, PIK3CA, PIM1, PIM3, PIN1, PIP4K2A, PIP5K1A, PLCG2, PLEK, PLK3, PLK5, PLSCR1, POLB, POLD3, PPARA, PPARD, PPARG, PPAT, PPBP, PPID, PPM1A, PPM1D, PPP1CB, PPP2CA, PPP2R2A, PPP6R1, PREX1, PRKACA, PRKCB, PRKCZ, PRKD1, PRKN, PRMT1, PRNP, PROX1, PRPS1L1, PSEN1, PSMB1, PSMB10, PSMB6, PSMC1, PSMC5, PSMD12, PSMD5, PSME1, PTAFR, PTBP3, PTCH1, PTEN, PTGER4, PTGS2, PTH, PTH1R, PTK2, PTK7, PTPN2, PTPRC, PTPRS, PXYLP1, PYCARD, PYHIN1, QNG1, RAB11FIP1, RAB20, RAB21, RAB23, RAB27B, RAB33B, RAB3GAP2, RAN, RANBP2, RAP1GAP, RAPGEF1, RARG, RARRES2, RASSF2, RB1, RBBP7, RBM10, RBM38, RBPMS, RCC1, RCC1L, REC8, RECQL5, REG3G, RELA, RERE, RFFL, RFWD3, RGS18, RHOB, RHOD, RHOF, RHOH, RILP, RIMS3, RLF, RNASEH2B, RNASEL, RNF180, RNF40, ROBO1, ROCK2, RPGRIP1L, RPL18, RPL22L1, RPL35, RPL37, RPLP1, RPS6, RPS6KB1, RPUSD2, RTN4, RUNX1, RUNX3, RWDD1, RXRA, RYR1, RYR2, SACK1A, SAFB, SAPCD2, SARNP, SATB1, SCD5, SCN2B, SCOC, SDCBP, SDE2, SDR16C5, SEH1L, SEL1L, SEMA4C, SEMA6A, SERINC1, SERPINA12, SERPINE1, SERPINE2, SET, SETDB2, SFRP4, SFXN1, SH3RF2, SHISA2, SHISA6, SHROOM2, SIAH1, SIDT1, SIRPA, SIRT1, SIRT3, SIX1, SIX4, SKA1, SKI, SLAMF6, SLC1A3, SLC20A1, SLC24A2, SLC25A2, SLC25A25, SLC25A38, SLC2A1, SLC2A4, SLC2A9, SLC39A4, SLC43A2, SLC5A8, SLC6A13, SLC6A4, SLC7A14, SLC7A5, SLC8A3, SLC9A1, SLC9A3, SLK, SLX1A, SLX1B, SLX4, SMAD3, SMAD5, SMARCD3, SMG1, SMG5, SMG7, SMO, SMPD3, SMURF1, SMURF2, SNCA, SNCB, SNCG, SNX3, SNX33, SNX4, SOD1, SOX11, SOX15, SPAG17, SPIDR, SPRED2, SRC, SRCIN1, SRGN, SRI, SRPRA, SRXN1, SSX2IP, STAB1, STAC2, STAC3, STAR, STAT1, STAT5B, STIM1, STK3, STOM, STT3A, STX3, STXBP3, SUGP2, SVBP, SYNE2, SYNJ2BP, SYP, SYT15, SYT4, TACR3, TACSTD2, TAF5, TAOK3, TBC1D23, TBX21, TCF7, TDRD5, TELO2, TENT4A, TEP1, TEX11, TEX12, TEX2, TFAP2A, TFAP2B, TFEB, TFIP11, TFPI, TFRC, TGFB1, TGFB2, TGFBR1, TGFBR3, THBS1, THUMPD1, THY1, TIAM1, TIFAB, TIGIT, TIRAP, TLE3, TLR2, TLR4, TLR9, TMCC1, TMEM38A, TMEM67, TMIGD2, TMOD3, TMOD4, TMTC3, TNFRSF11A, TNFRSF14, TNFRSF1B, TNFSF11, TNFSF18, TNFSF4, TNS2, TOX3, TP53, TPR, TRAF6, TRH, TRIAP1, TRIM15, TRIM32, TRIM9, TRIR, TRMT5, TRPM4, TSHB, TSLIG3B, TSLP, TSPY8, TSSK4, TTBK1, TUBGCP5, U2AF1L4, UBE2B, UBE2C, UBE3A, UCN, UGT1A4, UHRF2, UPRT, UQCC2, USP17L2, VASN, VAV2, VDR, VIL1, VIT, VLDLR, VPS13A, VSIG4, WDR36, WDR43, WFDC12, WNK1, WNT10B, WNT2, WNT3A, WNT5A, WNT7A, WNT9B, WRAP53, WT1, XBP1, XRCC1, XRN2, YWHAE, ZBTB1, ZBTB16, ZC3H12A, ZDHHC2, ZEB1, ZFP36L1, ZMIZ1, ZNF268, ZNF784, ZP2
Column: bt-30-1-98-supple2.xlsx-GO_BP-Unnamed_120

Genes (979): AACS, ABCC8, ABCG1, ABCG8, ACAA1, ACAP3, ACER1, ACO2, ACOD1, ACSM1, ACSM3, ACTB, ACTN2, ACVR1, ADAM30, ADAP1, ADCY4, ADCY9, ADCYAP1, ADGRL3, ADI1, ADIPOQ, ADM, ADORA2A, ADRA2A, AGA, AGAP2, AGAP4, AGER, AGO2, AGTR1, AGTR2, AJUBA, AKAP13, AKT1, ALAD, ALDH1A2, ALDH3A2, ALKBH5, ALX1, ALX4, AMD1, AMIGO1, ANGPT4, ANKRD1, ANKRD7, ANO1, ANXA1, ANXA5, AP2A1, AP3B1, APAF1, APLN, APOB, APOBEC3C, APOBEC3G, APOE, APOL2, APP, APPL1, APPL2, AQP9, ARF6, ARHGAP27, ARHGAP30, ARHGEF10, ARHGEF38, ARID2, ARMC8, ARRB2, ASAH1, ATF5, ATG101, ATP13A2, ATP1A1, ATP2B3, ATP5F1D, ATP6V1G1, AURKB, B3GNT7, BABAM2, BAD, BAK1, BARHL2, BBS4, BCAN, BCL11A, BCL2, BCL2L1, BEX3, BIN1, BMAL1, BMF, BMP2, BMP2K, BMP4, BMPR1B, BNIP3, BRCA2, BRSK2, BTG1, BTLA, C18orf32, C1QA, C1QBP, C1QTNF1, C1QTNF12, C2CD5, C4BPA, C5AR1, C9orf72, CACNB2, CACNB4, CACUL1, CADM4, CALCR, CALM3, CAMK2D, CAPG, CAPN10, CAPZB, CARD11, CARD9, CAT, CAVIN3, CBFB, CBLN1, CBR1, CBY1, CCAR2, CCBE1, CCDC13, CCDC39, CCDC88B, CCDC88C, CCL21, CCL3, CCL5, CCN2, CCNE1, CCR2, CD200, CD209, CD300A, CD79B, CDC14B, CDC42, CDC50B, CDC73, CDK1, CDKL5, CEACAM1, CELSR3, CEP43, CER1, CFL1, CFLAR, CHD7, CHMP4C, CHRNA3, CHRNB2, CHST7, CIMAP3, CIRBP, CITED1, CLASP1, CLDN18, CLEC4C, CLTC, CNIH2, CNKSR3, CNOT12, CNOT7, CNP, CNR2, CNTN1, COA8, COG3, COG4, COL16A1, COMMD1, CORO1A, COXFA4L2, CPT1A, CRBN, CREB3L1, CRHR1, CRLS1, CRMP1, CRTC1, CRYM, CSF2RB, CSMD3, CSNK1D, CSNK2A1, CSPG4, CST9, CTDNEP1, CTNNA1, CTNNA2, CTNNB1, CTNNBIP1, CTR9, CTSH, CTTN, CUL3, CX3CL1, CXCL10, CXCL12, CXCL14, CXCL16, CYC1, CYGB, CYLD, CYP1A2, CYP1B1, CYP2C9, DAP, DAZ1, DBNL, DCTN1, DCTN4, DDB2, DDX11, DDX3X, DDX6, DEFA1, DEFA6, DERA, DGAT1, DGKD, DHCR7, DISP2, DKKL1, DLD, DLG1, DLG4, DLG5, DLX1, DMTN, DMXL1, DNAAF19, DPM1, DRGX, DSP, DTNBP1, DUSP19, DUSP22, DUSP3, DUSP6, DUT, DVL1, DVL2, DYSF, E2F2, E2F8, EDN1, EDNRB, EFNA1, EFNB2, EFR3A, EGF, EIF2AK4, EIF2S1, EIF4EBP1, EIF4G1, ELOVL7, EML1, EML2, EP300, EPCAM, EPHA2, EPHA7, EPHX1, EPN2, EPO, EPOR, EPRS1, ERBB2, ERBB4, ERCC8, EREG, ERI3, ERP29, ERRFI1, ETS1, EXOSC3, EXPH5, EYA1, F2, F2R, F2RL1, F7, FAAH, FABP4, FASN, FBXO5, FBXO6, FBXO7, FCRLB, FDPS, FDXR, FECH, FES, FGB, FGD4, FGF1, FGF10, FGF12, FGF2, FGFR3, FGG, FHIP1B, FIP1L1, FIS1, FLCN, FLI1, FLRT2, FLT4, FMN1, FOS, FOSL1, FOXA2, FOXD1, FOXP1, FRS2, FSHB, FUT2, FZD4, FZD5, G6PD, GAL, GALNT18, GALNT6, GALNTL5, GAPT, GATA3, GATA5, GCG, GDF9, GEM, GFRAL, GGH, GGNBP2, GGTA1, GIPR, GJB2, GJD3, GLI1, GLI2, GLUD1, GMFB, GNA15, GNAI1, GNAS, GNG2, GNRH1, GOLGA4, GOT2, GPD2, GPER1, GPLD1, GPR35, GPRASP3, GPX1, GREM1, GRIN1, GRIN2A, GRIPAP1, GRN, GRPEL1, GSK3A, GSN, GSTA1, GSX2, GTF2H5, GTPBP3, GTPBP4, H1-0, H2BC11, H2BC13, H3C11, H4C13, H4C14, HABP4, HAND2, HASPIN, HAT1, HBB, HDAC2, HDGFL3, HEBP2, HES1, HES2, HES5, HFE, HFM1, HGF, HHEX, HIP1R, HIRA, HJV, HLA-DQA2, HMGA2, HMGB2, HNF1A, HOXA7, HOXC13, HOXC6, HPCA, HPD, HPGD, HRAS, HRH2, HS6ST2, HSF1, HSP90AA1, HSP90AB1, HSPA1B, HTR2A, HTRA2, HTRA3, HYAL2, IAH1, ID1, ID2, IFIH1, IFNA1, IFNA14, IFNA6, IFNB1, IGF1, IGF2, IGLL1, IGSF10, IL10, IL1B, IL20RB, IL21, IL26, IL2RA, IL36RN, IL4R, IL6R, IMPDH2, INHA, INHBB, INO80, INS, INSIG1, INTU, IRAK1, IRF1, ISLR2, ITFG2, ITGA1, ITGB1, ITGB3, ITM2A, IWS1, JAK2, JCAD, JMJD6, JPH4, KANK3, KANSL3, KAT2A, KCNE2, KCNH1, KCNH4, KCNJ3, KCNJ8, KCNN2, KCNS1, KDELR1, KEAP1, KIF2A, KIF3B, KISS1, KITLG, KLF4, KMT2A, KMT2E, KPNA2, KPNA3, KPNB1, KRAS, KRT27, KRTAP10-12, LAT, LBR, LCA5L, LCMT1, LDLR, LEFTY1, LEP, LEPR, LGALS1, LHX1, LMOD1, LMOD2, LRAT, LRP6, LRRC8C, LRRK1, LRTOMT, LSM14A, MACF1, MAN2A1, MAP3K10, MAP3K21, MAP3K5, MAP3K8, MAP3K9, MAPK1, MAPK11, MAPK14, MAPK9, MAPT, MARK2, MBD4, MBL2, MBNL2, MC2R, MC4R, MCF2L, MCM8, MDN1, MECP2, MED12L, MEI1, MESD, METTL21C, METTL2B, MGAT3, MIA3, MIF, MKKS, MLKL, MMP13, MMP14, MMP19, MMP2, MOS, MRAP, MRPL32, MRPL45, MRPS10, MSTN, MSX1, MSX2, MT-ND3, MTOR, MTR, MUC17, MUL1, MYADM, MYF5, MYH10, MYH3, MYOD1, MYOG, MZB1, NANP, NCAPG, NCK1, NDEL1, NDFIP1, NDNF, NDUFA13, NDUFA9, NDUFS5, NDUFV2, NEDD4, NF1, NF2, NFIX, NFKB2, NFKBIA, NGFR, NIBAN2, NID1, NIPBL, NKD2, NKX2-5, NKX6-2, NLGN1, NLRC3, NLRP3, NLRX1, NMI, NMNAT2, NOA1, NOLC1, NOS1, NOTCH1, NOX4, NPHP3, NPHS2, NPNT, NPPC, NPS, NR0B1, NR1H2, NR3C1, NR4A3, NR5A1, NRG1, NRP2, NSFL1C, NSUN4, NTRK1, NTRK2, NUDT21, NUP62, NUP88, NWD1, OCIAD1, OCSTAMP, OGDH, ONECUT2, OPHN1, OR10Q1, OR1S1, OR5L1, OR9Q1, OSBPL8, OSTN, OXSR1, P2RX2, P3H1, P4HB, PACS2, PACSIN2, PAK1, PARK7, PARPBP, PAX2, PAX8, PBX1, PBX3, PCDH7, PCDHA4, PCSK6, PDCD1LG2, PDE12, PDE5A, PDE6A, PDGFA, PDGFB, PDGFRB, PDK2, PDK4, PDZK1, PEA15, PEF1, PFAS, PFKFB4, PGF, PHB2, PHEX, PHF20, PIDD1, PIGH, PIGP, PIK3CA, PIK3R1, PIM2, PIP4K2C, PKD1, PKLR, PLA2G1B, PLA2G4A, PLAAT4, PLCE1, PLD1, PLD6, PLEK, PLP1, PLPP6, PLXNA3, PML, POFUT2, POU4F2, PPARA, PPARG, PPARGC1B, PPEF1, PPM1A, PPP1CA, PPP1R13B, PPP1R9B, PPP2R1A, PPP2R2B, PPP3CA, PPP4R4, PRDM12, PRKCA, PRKCG, PRKD1, PRKG1, PRKN, PROX1, PRPF19, PRPF6, PSAP, PSEN1, PSMA8, PSMB2, PSMB7, PSMC1, PSMC2, PSMC6, PSMD13, PSMD7, PSME2, PSRC1, PTEN, PTH, PTH2R, PTHLH, PTK2B, PTPN11, PTPRC, PTPRQ, PTPRT, PTPRZ1, PYGO2, PYHIN1, RAB11FIP5, RAB3GAP1, RAB3GAP2, RAB7A, RAE1, RANBP2, RBBP7, RBM10, RBM4B, RBM8A, RBPJ, RCAN3, RD3, RDH8, RDX, RELN, RFLNB, RGMA, RGS2, RGS4, RHNO1, RHOA, RHOB, RHOXF1, RIF1, RIMS1, RIPK3, RNF144A, RNF19B, ROCK2, RPGR, RPL10A, RPL18A, RPL37A, RPL39L, RPLP2, RPS6KA3, RPS7, RPSA, RTF1, RUFY2, RUNX3, RXRB, RYR3, S100A14, S100B, SASH3, SATB1, SCARB1, SCN4A, SCUBE3, SDAD1, SEC31A, SEC61B, SELP, SENP8, SERPINA12, SERPINA3, SERPINB12, SERPIND1, SERPINF1, SERPINF2, SESN3, SETD3, SFRP1, SFRP5, SGTA, SH3BP4, SHANK2, SIGLEC11, SIRPA, SIRT1, SIX4, SIX5, SKI, SKIL, SLAMF7, SLC10A1, SLC18A1, SLC20A2, SLC25A25, SLC2A2, SLC35A4, SLC38A1, SLC39A12, SLC39A6, SLC4A3, SLC52A1, SLC5A12, SLC6A19, SLC7A11, SLC8A1, SLC9A5, SLCO3A1, SLITRK4, SLMAP, SMAD1, SMAD2, SMAD6, SMARCE1, SMPDL3B, SNCA, SNX3, SNX9, SOS1, SOX21, SOX4, SOX6, SP3, SPACA6, SPAG16, SPATA13, SPATA46, SPCS1, SPEN, SPTBN2, SPTBN4, SPTBN5, SRC, SRCIN1, SRD5A1, SRF, SRSF10, SRY, SSH1, SSR1, SSTR4, STAT1, STAT6, STIL, STIM1, STK11, STK4, STN1, STPG4, STX1B, STX4, SULF1, SUMO1, SUN1, SURF1, SV2A, SYT1, SYT11, SYT2, SYT5, TAF1, TAF10, TAF7, TAGLN2, TAPBPL, TARDBP, TBC1D9B, TBK1, TCAF1, TCF21, TDO2, TESC, TET1, TEX11, TEX12, TFAP2B, TGFB1, TGFB2, TGFB3, TGFBR2, TGIF2, TIA1, TICAM1, TIGIT, TIRAP, TJP1, TLCD3B, TLR3, TLR4, TMC8, TMEM108, TMEM33, TMOD3, TMSB15B, TNFAIP1, TNFAIP3, TNFRSF14, TNFRSF4, TNFSF13, TNFSF14, TNIP2, TNMD, TNR, TOP1MT, TOP2A, TP53BP1, TP63, TPR, TRAPPC9, TRIM32, TRMT9B, TRPM3, TRPM4, TRPV1, TRPV4, TSC2, TSPY2, TTC7B, TTN, TUG1, TUSC2, TWIST2, UCP2, UGT1A1, ULK1, USH1G, USP47, USP53, UTP11, UVRAG, VIL1, VIM, VPS18, VPS33B, VPS37A, VPS37D, WBP2, WDPCP, WNK1, WNT1, WNT16, WNT3A, WNT4, WNT5A, WNT8A, WNT9B, WT1, WTIP, WWOX, XDH, XIAP, XRCC5, YWHAH, ZBTB7B, ZC3HC1, ZDHHC19, ZFHX3, ZFPM1, ZHX2, ZIC1, ZNF365, ZNF449, ZP3, ZP4
Column: bt-30-1-98-supple2.xlsx-GO_BP-Unnamed_121

Paper: PMC8724844 (part 55 of 138)
